Paper: PMC7131892 (part 71 of 222)
Gene lists read by software from the paper's tables and supplementary files (Rummagene). Names were converted to human gene symbols, whatever the organism studied; row order is not kept.

Column: NIHMS1554664-supplement-Sup_DataSet_4.xlsx-GO_ADHD_FB-Unnamed_38
Genes (121): ABCA12, ADORA1, AHR, ARB2A, ARF4, ARIH2, ATP2A1, AVP, C2CD5, CABP7, CD300A, CHD8, CHRM5, CLASP1, CLTC, COLEC12, CORO1A, CPNE3, CYP19A1, DAB2, DAB2IP, DAGLA, DBF4B, DDX1, DDX17, DEFB126, DKK1, DLST, EDEM1, EEF2K, EIF1B, ELL3, ENG, ESS2, FASLG, FGFR1, FOXH1, FSTL3, GATA4, GLDN, GMPS, GNG10, GOLGA2, HMGCR, HMOX1, HOXA6, HTR2B, ILF2, IWS1, KCNIP2, KIFAP3, KMT2B, KMT2D, LAMC1, LATS1, LDLRAP1, LMO7, LPAR2, LRP2, LRP6, MAPK1, MAPT, MET, MLIP, MSH2, MYO1F, MYOG, NCF4, NDFIP2, NDST2, NDST4, NFATC2, NHERF1, NLE1, NMD3, NOG, NR5A1, NUP153, PAK4, PCDHB3, PDE4D, PHB2, PHOSPHO1, PI4KB, PIK3CB, PITPNM2, POLR2D, PPP1R12B, PRKDC, PTPN1, RAB18, RELA, ROM1, ROS1, RPL26, SENP1, SETDB1, SETX, SH3GL2, SLA2, SLC26A9, SLC2A1, SLC45A3, SLC9A1, SMARCB1, SNU13, SNW1, SPAG6, SUFU, TACR1, TERF2, TMEM87A, TNNC1, TONSL, TRAF3, TTBK2, UBB, UPK3A, WASF2, WFIKKN1, ZDHHC21

Column: NIHMS1554664-supplement-Sup_DataSet_4.xlsx-GO_ADHD_FB-Unnamed_39
Genes (121): ACTN2, ALDH6A1, AP3D1, AQP8, ATG13, BBS1, BCAM, BMP6, BMP7, BMPR1B, BTBD2, C1QC, CCNT1, CENPF, CHRNA4, CNGB1, COL27A1, CPEB3, CRADD, CYBA, DAB2IP, DBNL, DDX5, DNAAF4, DNAJC25-GNG10, DNM1, EIF4G1, EPB41, EPHB2, EPS15, FOXM1, GATA3, GINS1, GLI3, GRM7, GTPBP1, HAUS8, HIRA, HNF4G, HSPA8, HSPD1, ICE1, JUN, KPTN, LEF1, LHCGR, MAP1S, MAST2, MB, MUS81, MYO18A, MYOM3, N4BP1, NACA, NCF4, NDUFAF5, NPRL3, NUP85, OGG1, OR10H1, ORC3, PAK1, PCDHB5, PCK1, PICK1, PITPNM3, PLCG1, PLEK2, POLR2F, PPARD, PRDM9, PRKCI, PSEN1, PTGS2, PTK2B, PTPN23, PTPRC, RAC1, RAPGEF1, RASSF2, RBFOX2, RBL1, RIMKLB, RPL32, RRAS2, RTCB, RTF1, RUVBL1, S100A9, SCAP, SCYL1, SELENON, SETD2, SHH, SI, SIX3, SLBP, SLC4A8, SMYD2, SNX16, SOCS5, SPAG5, SRP9, SRSF7, STMN1, SULF1, TCFL5, TDRD1, TFIP11, THY1, TOMM22, TUBGCP3, TULP3, TUT4, UBE2L3, UCMA, URM1, VASH1, VAV2, ZDHHC22, ZMIZ1

Column: NIHMS1554664-supplement-Sup_DataSet_4.xlsx-GO_ADHD_FB-Unnamed_40
Genes (115): AHCY, ALKBH1, AP2A1, AP4S1, APC, APOA1, AQP9, ARHGAP1, ATOX1, ATP2B1, ATP9A, ATR, AXIN1, BMPR1A, BMPR1B, BMPR2, C1QTNF7, CAMSAP3, CDK5, CGN, CHST14, COL2A1, CUL1, DAZAP1, DDX17, DHX35, DLGAP2, DNTT, DUSP16, DUSP5, DYNC1I2, E2F1, EDN1, EDNRA, EEA1, EEF1B2, EEF2, EGFR, ELOF1, EMILIN1, EMX1, ENDOG, ENO1, EPHA5, ESR1, EXOC1, FOLR1, FOXO1, GDF6, GIT1, GNB1, GOT1, GPR37L1, HIF1A, HMGXB4, HPCA, HRH1, HSP90AB1, HYAL1, ITGA1, ITGB5, JAG1, KIF14, MAP1B, MAPK14, MAPT, MEF2C, MYLK2, NAF1, NAGPA, NGF, NLK, NSD3, NUMA1, OXT, PAK2, PARP14, PCDHB7, PCID2, PEX2, PKDCC, PLEKHF1, PLEKHJ1, PLS1, PRKCD, PROX1, RAB1A, RAB35, RAB36, RASD2, RCSD1, RDH13, REV1, RND2, SAMM50, SETD2, SETD3, SIDT2, SLF1, SMARCC2, SMURF2, SNU13, SOX9, SPINK2, SRPK1, TBX3, TGFBR1, TIA1, TLN1, TMEM107, TSHR, TTC7A, TTLL6, WDR6, YWHAB

Column: NIHMS1554664-supplement-Sup_DataSet_4.xlsx-GO_ADHD_FB-Unnamed_41
Genes (113): ACTN2, AIF1L, ALDH1A2, ALKBH1, ANP32B, ARFRP1, ARHGEF4, ASXL1, ATG5, ATP11B, AURKA, BRCA2, C1QL3, CACNB3, CARNS1, CDC14A, CDHR5, CDKAL1, CDKN2A, CENPS, CHRNA3, CRK, CSGALNACT1, CSPG5, CST3, CTCF, CTNND1, CYLD, DICER1, EFNB3, EIF2B4, EPS15L1, FAT1, FGF8, FLT1, GPAM, HBEGF, HNRNPU, HOXB6, HOXC9, HOXD10, HSP90AB1, HTR2B, ID4, IHH, INHBB, ITGAV, KCTD13, LCK, LEO1, MAPK15, MLLT1, MSI2, MTHFD1, MTOR, MYH15, MYOF, NBN, NEIL1, NFATC4, NFE2L2, NKX3-1, NME4, NUP214, P2RX1, PCARE, PCDHB15, PHB1, PHF5A, PHOX2B, PLA2G3, PLCG2, PNRC1, POLR1E, POM121, PREB, PRKACA, PSEN1, PTPN11, PTPN22, PTPN6, RASL10A, RGS9, RNMT, RTCB, SARDH, SBF1, SEC24D, SEPTIN7, SH3BP5L, SLC25A23, SLC5A5, SMAD7, SMARCD3, SMYD3, SPAG6, SPG11, SRC, SRF, SRSF4, STUB1, STX10, TGFB3, TIMM9, TMEM14B, TP53, TP63, TPST1, TPT1, TRPC7, TWF1, UBL5, ZDHHC17

Column: NIHMS1554664-supplement-Sup_DataSet_4.xlsx-GO_ADHD_FB-Unnamed_42
Genes (113): AANAT, ACIN1, ADRM1, AHCY, AKAP6, APC, ARC, ATP2B4, ATP8B3, ATXN2, B3GAT3, BCL2L1, BMP10, BRMS1L, CAPZB, CARD11, CCDC66, CCNT2, CDH6, CDHR5, CDK12, CDKN2D, CIT, CKAP2, COG4, COL1A1, CPNE3, CTCF, DBNL, DRD4, DUSP6, DYNC1I2, EGR1, EIF2B2, ERCC4, GAS6, GATAD2B, GIGYF2, HMGCR, IRS1, ITGAV, ITGB7, KCNN2, KDM5A, KMT2D, KSR1, MAPK15, MAPK3, MAPKAPK5, MBIP, MCM4, MCRS1, MTRR, MYO10, NADSYN1, NFKBIA, NUP93, PDE1A, PDGFB, PICK1, PIK3CG, PLEK2, PMP22, PNPT1, PPP1R9B, PRKAG1, PRKCI, PRORP, PSRC1, PTBP2, PTK2, PTPN2, RAB10, RABL2B, RASD2, RELA, RNF40, RUVBL2, SAAL1, SAMD15, SARNP, SCGB1A1, SEC13, SEC31A, SETD4, SIX3, SLC24A1, SLC2A3, SLC6A4, SMAD4, SNW1, SORBS3, SRP68, STK40, STRADB, STRBP, STXBP3, SUFU, SULT1B1, SYT17, TBC1D17, TBK1, TFAP2A, UBE2D3, VEGFA, VIL1, VIP, VPS18, WNT5A, WNT7A, XPO7, ZMYND8, ZNF174

Column: NIHMS1554664-supplement-Sup_DataSet_4.xlsx-GO_ADHD_FB-Unnamed_43
Genes (110): ACTR5, ADA, ADAMTS12, ADD1, ADNP, ALKBH1, APC, ARG2, ATP1B3, ATP6V0A2, BCL2, BMP5, BMPR2, CALCA, CCNK, CD207, CHMP6, CHST2, COL1A1, COL3A1, DAB2IP, DAG1, DDX21, DMC1, DTX1, EEF1AKMT2, EEF2K, ELP3, EPHA1, ERCC2, ERCC6L2, ETF1, FAF1, FLI1, FOXF2, GATA6, GDF9, GGA2, GOT2, GSTM2, GSTP1, HCN1, HDGF, IFT27, IL2, JUND, LAPTM4B, LAT, LDB1, LHX9, LOX, MAP2, MAPK15, MAPRE1, MAPT, MOK, MPC1, MTCL1, MTMR3, MYO1B, NECAP2, NEU2, NFYB, NKX3-2, NRG1, NSD2, NUP210, NUSAP1, PAX4, PCDH12, PIK3R1, PIN1, PKDREJ, PNN, POLR2D, PPP2CA, PRDX6, PRKCE, PRKD1, PTGS2, PTK2B, PTPN12, RAE1, RANBP2, RAP1A, RARA, RASSF2, RIPK2, SAE1, SALL1, SAMHD1, SETD5, SETD6, SFN, SIDT2, SLC17A7, SLC39A5, SLC7A11, SNX16, SRI, TADA3, TBXAS1, TDRD3, TTLL11, TTN, UPK3A, UTRN, VDAC3, WDR91, WNT11

Column: NIHMS1554664-supplement-Sup_DataSet_4.xlsx-GO_ADHD_FB-Unnamed_44
Genes (110): ADAM30, AHR, AP2A1, AREG, BAIAP2, BMP5, BMPER, CACNA1S, CASS4, CDC14A, CDC73, CENPT, CEP350, CHST9, COL22A1, COPS5, CRNKL1, CRTC2, CTSH, DAB1, DCP1B, DDX49, DHX35, DICER1, DMRTA2, DNAJC5, DUS2, ECM1, EHD1, EIF5, ERRFI1, FANCF, FERMT1, FERMT3, GAL3ST3, GLI2, GNA15, GNB1, GRIN2D, GSDMD, HTR5A, IFT140, IFT172, IFT25, IL12RB1, KAT5, KIF22, KMT2B, KNL1, LDLRAP1, LRP6, MAP3K20, MAPT, METAP2, MLC1, MYF5, MYL3, MYO5C, NBN, PCDH17, PDGFA, PDGFRB, PDIA6, PEF1, PIEZO1, PIGH, PIH1D1, POU4F1, PPAT, PPP3R1, PRKAA1, PRKCA, PSRC1, PTBP3, PTPN11, RAD9A, RAN, RDX, REST, RHBDF2, RIMKLA, RPL38, RRN3, SDC1, SDC4, SERPINF1, SLC35D1, SLC6A16, SLIT2, SLX4, SMAD4, SMAD5, SNAI1, SNX8, SOCS4, STX4, SVIP, TAMM41, TANK, TCEA2, TMEM106B, TNFSF13B, TTC8, TTLL1, UBR5, VAMP4, VEGFC, ZDHHC17, ZDHHC18, ZNF175

Column: NIHMS1554664-supplement-Sup_DataSet_4.xlsx-GO_ADHD_FB-Unnamed_45
Genes (108): ABI2, ACTG2, ANXA13, ARID5B, ASAP3, ASH1L, ATP6V0A4, BACH1, BBS7, C1QB, CA2, CCNH, CCT7, CHST1, CLCF1, CNGB1, COL6A1, COPG2, CORO1A, CPLANE1, CRTC1, CTTN, CUX2, DHX35, DNM2, DOCK1, DOT1L, DSCAM, EDEM3, EDN1, EIF4H, EIF5A, EPS15, ERF, FBXO32, FGF9, FZR1, GAD1, GREM1, HAUS2, HES1, HIP1R, HMGB1, HPS1, HRH3, HTT, INSIG2, ITGB5, ITPK1, KBTBD8, KCNMB4, KHDRBS1, KLF4, LCK, LILRA4, LPAR2, MAN1A2, MAP1S, MDFI, MKKS, MLLT3, MTIF3, MYO7A, NAA80, NBAS, NCF1, NCK1, NCOA1, NR1D2, NRP1, PCDHB8, PFAS, PFKM, PLCE1, PLN, PRKD2, PRKRA, PRORP, PTK7, PXYLP1, RABL2B, RAD51D, RAPGEF1, RAPGEF2, REC8, RIC8B, RNMT, RPL4, RPS6KA4, SALL1, SEMA3A, SGIP1, SLC12A2, SLC2A1, SLC3A2, SOCS3, SRC, SRP54, SRPRB, SYT17, TERF1, TRPM7, URB2, VAX1, WNT5A, YES1, YKT6, ZFYVE21

Column: NIHMS1554664-supplement-Sup_DataSet_4.xlsx-GO_ADHD_FB-Unnamed_46
Genes (107): ABCA7, ABI2, ACAN, ACTG1, ACVR2B, ADAMTS1, ADCYAP1R1, AFF1, AP2M1, AP3D1, ASCL1, ATG16L1, ATP2B1, BMP2, BMPR2, BOLL, C1GALT1, C1QA, CARF, CHRAC1, CHRNA4, CIART, CTTN, DAB2, DAB2IP, DHX36, DLG1, DNAJA1, DNAJA3, DNTT, EFCAB7, ELP2, F2, FAAP100, FBXO2, FER, FOXO1, FRAS1, GSK3A, HAND1, HES1, HIP1R, HYOU1, IQCE, IVD, JAG1, JAK3, KATNB1, KLHL14, KPNA3, LCK, LDLRAD4, LYN, MPZ, MYO3A, NOP56, NOTCH1, NPTX2, NR2F1, NUMA1, NXT1, OPRM1, ORC1, P2RX3, PABPC1L, PAX4, PCARE, PCDHB10, PEX26, PIGU, PIK3R3, PITX2, PLEKHM1, POLR2C, POLR2K, PPFIA1, PYGO2, RAB11A, RAB3D, RASAL1, RDX, RFX3, RGS2, RIC1, RIGI, RPL6, SCTR, SHROOM1, SLC52A3, SMU1, SNRNP70, SOCS1, SPAG8, SRC, SRP72, SUGCT, TBC1D12, TBK1, TMBIM6, TRIM63, TSFM, TTLL13, TUBB1, TULP2, VAMP8, WASF2, WNT5A

Column: NIHMS1554664-supplement-Sup_DataSet_4.xlsx-GO_ADHD_FB-Unnamed_47
Genes (104): ACVR2B, ADCY3, AGO2, ASF1B, ATXN1L, AURKA, AXIN1, BAX, BBIP1, BCL2L11, C1QTNF1, CAV1, CBLL1, CDC25B, CDK5RAP1, CDO1, CENPE, CHCHD3, CHST13, CYB5R4, CYBRD1, DENND1A, DNM1, DNMT3B, DOCK8, EPB41, EXTL2, FANCA, FBXO6, FGD4, FXYD7, FZD7, GSX2, GUCA1B, HAND2, HMGA2, HOXA9, HSP90AA1, HTR2A, HYAL1, IL7, INHBC, INPP5K, JAG1, KIF3C, KIT, KLF15, LEF1, MTG2, MYBPC2, MYLK2, MYO1A, NAGLU, NCF1, NF2, NPHP3, NR1D1, NR2E1, NTRK3, NUCB1, NUSAP1, P2RX1, PAN3, PANX1, PCDHB14, PDZK1, PEF1, PLA2G4C, PLCE1, POLE3, PRKRA, PSEN1, PTPN11, RACK1, RGP1, RGS4, RP1L1, RPL11, RPLP0, RPN1, RTEL1, RTF1, SEC31A, SETX, SF3A2, SFMBT2, SLC35A3, SLC9A3, SNX17, SRC, SRPK1, SRSF6, SYNE1, TAF7, TAL1, TGFBR1, TNNI1, TSC2, TTK, TTLL3, TXNL4A, USB1, WNT7A, XPO4

Column: NIHMS1554664-supplement-Sup_DataSet_4.xlsx-GO_ADHD_FB-Unnamed_48
Genes (99): ABL2, ACVR1, ADARB2, ADIPOQ, AEBP1, AFP, AFTPH, AIMP2, ARRDC3, BIRC2, BMP8A, BRAF, BRD4, CDC7, CELF4, CHMP4A, CHST15, CITED2, CLK4, COL2A1, CXXC1, DDX50, DLX2, DVL1, EEF1A2, EIF2S2, ERCC2, ESR1, EYA1, FANCM, FGF8, FGF9, FIS1, FSCN2, GATC, GBF1, GBP1, GFY, GNA11, GNAO1, GPX1, HNRNPU, ICAM1, IDO1, IFT20, IFT25, IHH, IQGAP1, KANK1, KATNB1, KLF1, LPAR6, LRPAP1, MAPRE3, MTFMT, MYH8, MYO7B, NOG, NT5C1A, NUP42, PCDHB12, PDE9A, PELO, PLCG2, PLEKHA4, PLEKHJ1, POGZ, POLR3A, POR, PRDM9, PRKACA, PRRX1, PTPRC, RBBP4, RBFA, RBM42, ROCK2, RTP1, RYK, SEMA4D, SHANK1, SLC5A9, SLC6A4, SLC9A1, SNX3, SPOPL, SSTR2, SYT1, TJP1, TMED3, TRDMT1, TRPC3, TTC7A, TUBGCP4, UBR5, VAV2, WNT4, WNT5A, YJU2

Column: NIHMS1554664-supplement-Sup_DataSet_4.xlsx-GO_ADHD_FB-Unnamed_49
Genes (97): ADAP1, AGO3, AKT3, AP1G1, APOE, ARFRP1, ARHGEF18, ATP11A, BCL2L2-PABPN1, BMP8B, CACTIN, CD247, CDH13, CDH23, CLTA, CNTN2, COL1A1, CTBS, DAGLB, DMTN, DSC2, DUSP2, DYNLL1, FKBP1A, FNDC3A, FTSJ3, GATA3, GOSR2, GPI, GRK7, HES1, HNRNPC, HS3ST4, HSPD1, HSPH1, IFT140, IFT20, ITGA5, ITGA6, ITK, JTB, KIF21A, LHX8, LIMK1, LMNA, LYN, MAPK1, MCCC2, MED21, MYBPH, MYO1H, NDST3, NELFA, NOG, NR4A3, NSRP1, NUP54, OSTN, OTOL1, P2RX5, PKP4, PLCZ1, POLR2D, POP1, POP5, PPP3CA, PRKCA, PRRX1, PTK7, RAB34, RAC1, REL, RIGI, RP9, RPLP2, SFRP1, SHH, SLX4, SMAD4, SPARC, SSH1, ST20-MTHFS, STRA8, STX10, TATDN2, TCF7, TFPT, TFRC, TIMM44, TRPC7, TUBB4B, TWNK, USP14, VAC14, WDR47, YWHAB, ZGPAT

Column: NIHMS1554664-supplement-Sup_DataSet_4.xlsx-GO_ADHD_FB-Unnamed_50
Genes (97): ACVR1, AREG, ARRB1, ATG2A, BMP10, CA4, CDIPT, CFAP61, CHERP, CLIP3, CLTB, COL18A1, DHX40, DIO3, DLX5, DRD4, DSG3, DUSP4, EAF2, EGFR, ELOF1, ERI1, EXTL1, EZH1, FAN1, FMOD, FSHB, GDF3, GOSR1, GRB7, GRK3, GRK7, H2AZ1, HDAC2, HIP1, HMGA2, HS6ST3, IL7, INHBB, INPP5F, INTS6, IP6K2, ITGB2, KATNB1, KCNE1, KMT2D, LRP2, MAPKAPK2, MELTF, MLX, MTTP, MYH11, MYO1D, MYOD1, NCKIPSD, NDST2, NELFB, NMNAT2, NUP58, PHB1, PKD2L1, PPP3CB, PRDM16, PROX1, PRPF31, PTGES, PXN, RASL12, RET, RHOQ, RPL8, RPS19, SCCPDH, SCLY, SEMA5A, SETDB1, SFRP1, SLC24A1, SLC35D1, SNAP23, SNX10, SNX8, SPINT2, SRC, STAT1, SUPT16H, SYT17, TARBP2, TGFB3, TGFBR1, TIMM50, UPK1A, WNT5A, YRDC, ZBTB16, ZC3HC1, ZW10

Column: NIHMS1554664-supplement-Sup_DataSet_4.xlsx-GO_ADHD_FB-Unnamed_51
Genes (97): ABCC9, ADAM2, AMBRA1, APP, ARL6IP1, ARL8A, ARPC1A, ATP1B3, ATP6V0A4, ATP6V0D1, BMPR2, BPNT2, CA2, CDC45, CDKL1, CHST14, CIB1, CRK, CUBN, DAPK3, DCLRE1A, DDRGK1, DDX5, DLX4, DRD3, DSC3, DYNLL1, EIF3G, ERLIN2, ETV2, GAD1, GDNF, GJA1, GNAT1, GTPBP4, HABP4, HAND2, HOOK3, IGFBP5, IGSF22, IQSEC1, ITGA5, KIFC3, KLF1, LSM14A, MAPK1, MAPK8IP1, MAPKAPK3, MICALL2, MT3, MYBPC3, NF1, NOS1, NSD2, NT5C3A, PCYT1A, PGR, PITX3, PKD2, PLEKHA1, PLEKHA8, POLR2C, POLR2K, RAB11A, RACK1, RAN, RANBP2, RAPGEF2, RFFL, RIDA, RPGRIP1, RPL29, SARS2, SATB2, SEC24C, SETD5, SFRP5, SFTPA2, SLC17A5, SNX10, SNX17, SPACA3, SRI, SUGP1, SULT1C3, SUPT5H, TBXT, TIPARP, TNPO2, TNS2, TOPORS, TPH2, TPM1, TTL, VPS29, WDPCP, ZNHIT1

Column: NIHMS1554664-supplement-Sup_DataSet_4.xlsx-GO_ADHD_FB-Unnamed_52
Genes (96): AHCTF1, AMH, ANAPC1, AP1M2, AP1S1, BAX, BBS4, BMP6, BUD31, CACUL1, CBX5, CEP43, CNOT9, CPEB3, CSGALNACT2, CSRNP1, CTR9, CX3CR1, DHX58, DIPK2A, DNASE2, DNM1L, DNTT, DRD4, EOMES, EPHA4, FANCG, FKBP8, GAL3ST4, GBF1, GLDN, GNAI2, GNPTAB, GRHL2, HES5, ID2, ILK, IQGAP1, KMT5B, LAX1, LCP1, LIN7B, LRP6, LSM6, LYN, MPDZ, MSX2, MTMR9, MTRFR, MYH4, MYL11, NCOA6, NFKB1, P2RX7, PBX3, PCDH8, PDE1B, PIK3R2, PITX2, PLEKHA1, PLS1, POLR3K, POP4, PPARGC1A, PRKAA1, PTK2, RALB, RASA1, RBM38, RHOV, RORB, RPL14, RPL4, S100A8, SDC1, SDS, SHC1, SIN3A, SLC46A1, SLC9A1, SMAD3, SMAD4, SNX3, SSRP1, STIP1, TBX2, TEKT2, TGFB3, TMEM14A, TRIOBP, UBE2S, USB1, VEGFA, VRK1, ZAP70, ZEB2

Column: NIHMS1554664-supplement-Sup_DataSet_4.xlsx-GO_ADHD_FB-Unnamed_53
Genes (93): AURKA, AURKC, BAIAP2, BMP4, BRK1, C1QL4, CBX1, CDKN2A, CEP120, CGA, CNGB1, CNTF, COPG1, COQ5, CRK, CUBN, CYTL1, DBNL, DHX15, EEFSEC, EFHC1, ELOA2, EML4, FBXL20, FIG4, FZD7, GDF9, GLI3, GLS2, GNB1, GYPC, HNRNPU, HOXB8, ITGA6, JAK3, LDLR, LMNA, LRP1, MACROH2A2, MAP2K1, MMRN2, MT3, MTFMT, MTOR, MYH7, MYH9, MYO18A, NCOA1, NKX3-2, NMNAT3, NPAS2, NUP205, P2RX3, PASK, PHF12, PHLDB2, PIK3R1, PIKFYVE, PKP4, PLA2G10, PLA2G4C, PLEK, PLOD3, POLR2I, POU4F1, PROX1, PTK2, RAB3D, RAP1A, RBM17, RBM28, RGS9, RPS26, RPS6KA5, SDC4, SEPTIN4, SIRT1, SLC17A7, SLC35B1, SMAD5, SMAD9, SULT1C4, TADA3, TAPT1, TBX20, TNR, TRPM2, UBA52, UBAP2L, UBASH3B, VAX1, WNT2, YWHAZ

Column: NIHMS1554664-supplement-Sup_DataSet_4.xlsx-GO_ADHD_FB-Unnamed_54
Genes (91): AKAP7, AP2A2, APOE, ARHGEF7, ARID5B, ATP2B1, BAG4, BAIAP2, BIN1, CANT1, CATSPERG, CDK5RAP3, CENPS-CORT, CEP135, CFL1, CHMP3, COL14A1, DAG1, DDX25, DDX49, EDN1, EGFR, EGR1, EIF5A, ETV2, EVX1, FKBP1A, GLUL, GPR37L1, HAUS4, HNRNPU, HOXB5, IFT56, IL1B, INCENP, ITPKB, KAT5, LEO1, LHFPL2, LSM5, MAP3K4, METTL3, MPP2, MYH15, MYL6, MYO5A, NAGK, NAPA, NOP2, NOS3, NPHP3, NR5A1, NRP1, NRP2, NUDT1, NUDT5, OLIG2, PANX1, PCDH10, PIK3R1, PIN1, PLEKHA4, POP1, PSD3, PTK2, RAP1A, RAPGEF2, RELA, RGS2, RIC1, RPL37A, RPS6KB1, SEC13, SEC61B, SGK2, SLC12A3, SMARCB1, SMARCD2, SOX4, SRPK2, STK25, SULT1C2, SUPT4H1, SYNE3, SYVN1, TFEB, TPX2, UCP1, WNT7A, WNT9B, ZBTB16

Column: NIHMS1554664-supplement-Sup_DataSet_4.xlsx-GO_ADHD_FB-Unnamed_55
Genes (87): ACVR2A, ADCYAP1R1, ANXA10, ARPC5L, ATP2A2, BIRC2, C3, CBY1, CDH11, CDH2, CDK6, COL25A1, COPB2, CYBRD1, DCUN1D4, DDX19B, DDX55, DHH, EFNB2, EIF2S1, ELOC, EPHA1, EPHA4, ERCC4, ERCC6, EXTL2, FKRP, FLT1, FOXC2, GAD2, GALNTL5, GARS1, GLRA1, GRIN2D, HAS2, HES1, HIP1R, HIRA, HNRNPA1, HNRNPU, HOXB3, INTS10, ITPA, KALRN, KIF9, LIF, MACROH2A1, MAN2A1, MSL2, MSX2, MYLK2, MYO10, MYO1C, NDNF, P2RX7, PATL1, PHF12, PIK3R2, PKD2, POU6F2, PPBP, RAB29, RGP1, RGS2, RGS4, RHEB, RPL23A, SGPL1, SHC3, SLC6A15, SLC6A4, SLC75A1, SMAD3, SMARCC1, SORBS1, SOX6, SPAG16, SUFU, SULT1A4, SYNJ1, TEKT2, TMED2, TRPV4, UGP2, WNT7A, XBP1, YWHAZ

Column: NIHMS1554664-supplement-Sup_DataSet_4.xlsx-GO_ADHD_FB-Unnamed_56
Genes (87): ABL1, ACVR2B, AKTIP, AMDHD1, ARSB, BAIAP2, BMP4, CAV3, CCAR2, CCDC182, CDH13, CEP44, CHD4, CHRNA10, COL27A1, CRTC1, CSPG4, DHX40, DNM1, DSP, DUSP1, DYNLL1, EHD1, EIF4E2, ERI1, ERRFI1, FGA, FOXM1, FZD1, GBF1, GLI3, HMGCS1, HMOX1, HOXA5, HOXB1, HSD17B2, IDUA, IFT27, IGFBP7, INHA, KCNA1, KCNMB1, KPNB1, LIPT2, MAPK3, MBTPS1, MCM3AP, MORC1, MYL4, MYO7A, NAGLU, NR1D2, ONECUT1, OTP, P3H1, PAK1, PAK2, PATZ1, PHOX2B, PIK3CG, POLR1C, POMZP3, PRKACA, PSEN1, PTPRJ, RAB14, RAPGEF2, ROBO1, RTN2, RTP2, SCARB1, SLC18A3, SLC8B1, SOX11, SRPRA, SRSF1, STMN1, SYBU, TBC1D5, TBX2, TGFBR1, TPP1, TPRA1, TRDMT1, TSTD1, WFS1, YWHAB

Column: NIHMS1554664-supplement-Sup_DataSet_4.xlsx-GO_ADHD_FB-Unnamed_57
Genes (88): ABLIM1, ACTR2, AP3B1, APOBEC3A, APOE, ARL1, ASPNAT, BAX, BTBD8, CDC20, CDC25A, CDKL1, CELSR2, CETN3, CLNS1A, COL5A2, CPEB2, CUX2, DDX5, DDX50, DIS3L, EFNB3, EGFR, ERBB4, EZH2, FBXW7, FER, FGB, FIGN, GAL3ST3, GOLPH3, GPHN, GSK3A, GTPBP4, HEMK1, HIF1A, ID4, KIF16B, MCM9, MET, MTCL1, MTHFD1L, MYL5, NEK2, NFS1, NOS1, NPRL2, NUP88, NXF1, P2RX6, PHKB, PPARGC1A, PRKD1, PROP1, PTPRC, RAMP3, RHOC, RPL10A, RPS16, RUNX2, RUVBL1, SARS2, SCAI, SCN5A, SCNN1A, SDSL, SIX1, SKI, SNX15, SOD1, SOX10, SOX4, SOX7, SPARC, STAT1, SYT8, TBXT, TEK, TFRC, TGFBR1, TRA2B, TRPV4, USP19, VIL1, YIF1A, ZFPM2, ZMIZ1, ZNF326

Column: NIHMS1554664-supplement-Sup_DataSet_4.xlsx-GO_ADHD_FB-Unnamed_58
Genes (87): ALX1, ANAPC2, AP2A1, AQP3, ARPP19, BAG4, BCL2L1, BIRC2, BIRC5, BMP4, BPTF, BRDT, CA12, CATSPER3, CAV2, CAV3, CBY1, CDC50A, CDK5, CHGA, CLIC4, COL6A6, CPSF6, CTDSP2, DBNL, DENR, DGKQ, DHX40, DLL4, DUT, EEF2K, ELAPOR1, FOXL1, GATA3, GCG, GMPPB, GRIK5, HDC, HS3ST5, INPP5K, INSM1, IWS1, JUN, KCTD13, KIAA0586, KIAA1217, LHX3, LSM1, LUC7L3, MCM3, MCOLN1, MMP9, MYBPHL, MYOM3, NECTIN4, NMU, NUP35, OSBP, P2RX5, PEX12, PEX26, PHF24, PIH1D1, PIKFYVE, PLEKHA8, PLPPR5, PPARD, PTK2B, PTPN1, PTPRR, RAD51C, RPS26, SAXO1, SCNN1A, SEPTIN4, SETD3, SLC24A1, TEK, TFAP2C, TTN, VPS26A, VRK1, WASHC2C, WNT1, WNT6, WNT9B, XRN1

Column: NIHMS1554664-supplement-Sup_DataSet_4.xlsx-GO_ADHD_FB-Unnamed_59
Genes (85): ABL2, AP1G2, APOA4, ARHGAP1, AVP, BACH2, BCL11A, BCL2, BMP4, BRAF, CHD4, CHD8, CHERP, CHST13, CIB1, COLQ, DAAM1, DHRS3, DPYSL5, EFL1, EFTUD2, EIF5A2, ERN1, ESR1, FTSJ3, FZD8, GAD2, GATA2, GATA3, GCSH, GJB2, GOLGA2, GPS2, GRK4, GRPEL1, HSPB1, ICAM1, ITPR2, KCNMA1, LOXL1, LYZL4, MACO1, MBD4, MYH4, NPTX2, NRXN2, NUDC, OPRM1, OR2A4, PAX8, PDE4D, PEAK1, PIP5K1B, POLD4, PPP3CB, PRKCA, PTK2B, RAB3GAP1, RDH10, RIPK2, RNF168, RPLP2, RPS28, SASH1, SDC1, SDK1, SEPTIN4, SESN2, SETD2, SLC12A1, SLC39A5, SLC8A3, SMAD2, SMYD3, SNAPC2, SRC, SRI, STAR, STAT1, STX16, SUB1, TTLL1, TUBD1, WDR77, WLS

Column: NIHMS1554664-supplement-Sup_DataSet_4.xlsx-GO_ADHD_FB-Unnamed_60
Genes (84): ACVR2A, AMOTL2, ANO8, APOC3, APOE, ASH1L, BECN1, BMPR1A, BRAF, CDHR1, CEBPB, COL28A1, CPT1A, CSNK2A1, DDX5, DNM1, EIF2A, ELAPOR1, EPHA4, EPHB2, ERLIN2, ESR1, FBXO5, FGFRL1, FLT3, FRG1, FTL, HAUS4, IGFBP5, IST1, JPH4, KCNJ11, LIPA, MCRS1, MMP19, MYO15B, NCAN, NCF1, NEFH, NET1, NPM2, NR2E1, OPRL1, PABPN1, PDCD6, PDLIM1, PKDCC, PLEKHA1, POLR2A, POLR2L, POP4, POPDC1, POU3F2, RAB17, RAB29, RAB7A, RAD50, RASD1, REC8, RET, RPS29, RPS6KB1, RUVBL2, SENP2, SETD2, SGSH, SHH, SLC2A8, SLC35D2, SOX9, SPATA13, SRPRA, STARD9, STK3, SUDS3, TBX1, THNSL2, TMBIM6, TPM3, TRIP11, TUBA1C, WASF2, ZHX2, ZPR1

Column: NIHMS1554664-supplement-Sup_DataSet_4.xlsx-GO_ADHD_FB-Unnamed_61
Genes (81): AMT, AP2A1, ASF1A, BAG2, BAX, BMP2, BRK1, C1QTNF5, C3, CEND1, CHST15, CYP26C1, DHX15, DMTN, DUSP26, EFNB2, ERCC2, ESAM, ESPNL, EXOC7, EXOSC4, EXT1, FGF8, FZD4, GIT1, GNAT1, GTF2H2, HAND1, HDAC2, HEY2, HOXA7, HOXB6, HSPA8, IFIH1, IFT27, IGSF8, KIAA0319, KIF26B, KIF3B, LEO1, MAB21L1, MAD2L1, MDK, MFN2, MGAT1, MYLK2, NPHS2, NPLOC4, PAK5, PCK1, PDGFD, PITPNM1, PPP3CB, PRKAR1A, PRKD1, PTGES3L-AARSD1, PTPN1, PYGO2, RAB5C, RBBP5, RNF222, RPS16, RPS28, SDC1, SELENOS, SLC46A1, SMO, SRRM4, STAT5B, TEKT2, TM7SF2, TRIM24, TRPM7, TYRO3, VAMP4, VPS13C, VSX1, WNT10B, WWC1, ZFYVE28, ZYX

Column: NIHMS1554664-supplement-Sup_DataSet_4.xlsx-GO_ADHD_FB-Unnamed_62
Genes (81): ACACB, ADHFE1, APH1A, ARRDC3, ASIC1, BCL6, BGLAP, BMP6, BTBD9, C1QTNF9, CAPN3, CCT3, CDK12, CHD5, COL9A3, CPEB3, DDX19A, DDX25, DHX15, DPYSL2, EIF3H, EPHB3, EXT1, FN1, FOXN1, GDF5, GFPT1, GNB1, GRK7, HOXC4, IL1B, KCTD17, KIF1C, KIRREL3, KLHDC8B, LDB1, LEP, LPXN, LYVE1, MAP9, MBNL2, MEIOC, MEN1, MT3, MTMR4, MYH15, MYL9, NOG, NSUN4, NUBP1, NUP98, PEF1, PHACTR4, PLXNB2, POLR2A, POLR2I, PPARD, PRKAA1, RAB32, RAP1A, RARA, RASAL1, RGS13, RND2, SCARB2, SHKBP1, SMAD6, SRC, SRMS, STMN3, STX12, STYXL1, SUFU, TGFBR2, TOPAZ1, TRADD, TWIST1, VRK3, WNT4, ZMYND8, ZNF35

Column: NIHMS1554664-supplement-Sup_DataSet_4.xlsx-GO_ADHD_FB-Unnamed_63
Genes (80): ABCG1, ADGRG1, ADNP, AKAP7, ASXL1, AUH, AURKC, CBL, CDKL1, CELF6, CENPF, CHP2, CLASP2, CUX2, DENND4B, DKK1, DPH5, EDEM1, EDN1, EFTUD2, EGF, EIF4EBP2, FAF1, FGFR1, FICD, FKBP1A, FOSB, FZD4, GDF3, GDPGP1, GNAT1, HES1, HOOK2, HOXC11, HS3ST4, HSPA8, ID1, IFNG, IFT38, IGFBP2, IL2, INPP5K, JAK2, KDR, KIF6, KMT2B, LGI1, MPZL2, MYO10, NOP53, NOTCH2, PDCD6, PIGL, PIGR, PLB1, POLR2G, PTCH1, PTPN22, RAB14, RAB3GAP2, SEPSECS, SGK3, SNTA1, SNUPN, SNX3, SNX6, SPIB, SRF, STRA6, TACSTD2, TAF13, TENT5C, TGFB2, TIPARP, TMOD2, TTF2, UBE3A, YWHAH, ZBTB16, ZWILCH

Column: NIHMS1554664-supplement-Sup_DataSet_4.xlsx-GO_ADHD_FB-Unnamed_64
Genes (76): ABL1, ADCYAP1R1, AIPL1, ARL6, ATG101, ATP6V1B1, ATXN2, BRD8, CARS1, CASQ2, CD81, CDH22, CEP170B, CHIA, CHN1, CKAP5, CLTC, CWH43, DCTN1, DDX59, DLC1, DNTTIP1, EDN1, EEF2KMT, EFNA5, EGFR, EIF3M, ELL, ENDOG, EPB41L5, EYA1, FBXO5, GLUD1, GPR149, HAND2, HNRNPLL, HS6ST3, KCNIP3, KIF1A, KIF27, LEP, LSS, MLLT3, MSH2, NUP107, OPRM1, OXT, P2RX7, PLEK2, PPP1CC, PRKD2, PRPF19, RAB34, RAP1B, RASGEF1A, RGPD8, RIPK3, RP1, RUNX2, SEC24B, SLC2A11, SLC6A4, SLC9B1, SOX6, SRC, TAOK3, TBX3, TCF21, TENT5C, TGFA, TGFBI, TRIM71, TWSG1, USP4, WNT3, ZFP36L1

Column: NIHMS1554664-supplement-Sup_DataSet_4.xlsx-GO_ADHD_FB-Unnamed_65
Genes (76): ADORA1, ARHGDIG, ARL1, ATG4C, BMP4, CEMIP2, CENPS, CIB1, CTCF, DDX49, DNMT3A, EIF4E, ENDOU, EPCAM, FDPS, FOXN1, FZD4, GDF1, GPN3, GSN, HELLS, HEY2, HNMT, HSP90AB1, IL7, INPP4B, ITGB1, KATNA1, KIAA0586, KLHL22, KLK14, LAMB3, MAPK14, MAST1, MST1R, NR2E1, NUPR1, OPRD1, PAPPA2, PEX26, PIK3R1, PKD2, PLA2G4B, PLA2G5, PLEKHB2, PMP22, POLR2L, POLR3C, PRICKLE1, PRKCSH, PRPF40B, PVALB, RAD50, RPS13, SHH, SLC11A2, SLC26A8, SLC4A4, SLC8B1, SORT1, SPOCK3, SPRY2, STIM1, STK33, STRBP, SYT2, TBC1D5, TNKS, TNNC2, TRNP1, TTC8, TULP2, UBE2J1, VAX2, VDAC3, WDR48

Column: NIHMS1554664-supplement-Sup_DataSet_4.xlsx-GO_ADHD_FB-Unnamed_66
Genes (74): ACER1, AGFG1, AKAP9, ARC, BECN1, BRK1, CDH8, CELF1, CLTA, CNOT2, DBX1, DMRTA1, DNAL4, DUSP1, ELOC, EPM2A, FGFR4, GAB1, GARS1, GDF15, GORASP1, GSK3A, HEPACAM2, KCTD17, KLC3, KLF4, LYN, MACROH2A1, MAGOHB, MAP1A, MAPK14, MAT1A, MDM2, MYOCD, MYOM1, NOS1, NT5E, OSR2, PEX7, PLEKHA3, POLR2A, PPFIBP1, PRRX1, PSEN1, RAB5A, RERGL, RNF8, RUVBL1, SACK1B, SAG, SHANK3, SIRT1, SIX1, SLC1A3, SLC35D4, SPINK1, SRC, STXBP3, SULF2, TAGLN, TBC1D14, TEK, TNFRSF10A, TOX3, TRIM28, TRIP11, TRPM6, TSC1, TSLIG3A, UNC119, UNC13A, YES1, YRDC, ZRANB3

Column: NIHMS1554664-supplement-Sup_DataSet_4.xlsx-GO_ADHD_FB-Unnamed_67
Genes (71): ACTR8, ADAM9, AFAP1L2, AIMP2, ATG14, CCDC91, CCR6, CDH12, CDK6, CEACAM1, CHMP6, CLK2, CORO1C, CSNK1G2, CTR9, DAB2IP, DDX54, DYNC2I1, EGFR, EGLN1, EGR1, EIF4A2, ETV3, F3, FGF19, GAL3ST4, GATA5, GNA13, GNS, GOLGA2, HELLS, IK, KPNA2, MAPK1, MYL12A, NOP2, NOTCH1, NTNG2, OLFM1, PAPSS2, PARK7, PARVA, PDE4C, PIH1D1, PITPNM1, PTPRC, QDPR, RAB5B, RAMP2, RAPGEF2, RBL2, RHAG, SAP18, SETD2, SGPL1, SLC2A1, SLC37A2, SLC8A3, SLC9A1, SMAD3, SORT1, SOX6, SRF, TBXT, TEK, TMCO6, TTLL1, UMODL1, UTRN, VGF, ZMYND8

Column: NIHMS1554664-supplement-Sup_DataSet_4.xlsx-GO_ADHD_FB-Unnamed_68
Genes (69): ACER2, AHCYL1, ANAPC2, ARRDC3, ATP7B, BDKRB1, BMPR2, BTC, CDO1, CENPA, CHD6, CHD7, CRPPA, EIF2S1, EIF5B, FBXO2, FCGR1A, FGF6, FOXH1, GATA4, GNB3, HNF1A, HOOK1, HOXC11, HOXD1, HPCA, IL23A, IQCE, KIF3B, MAP1B, MBNL1, MCOLN1, MREG, NIN, NPIPA1, NPL, NRXN2, NUP155, P2RX5, PACRG, PATZ1, PAX9, PCDH1, PCMT1, PPWD1, PRKAG2, PROX1, PTK2B, RAMP1, RELB, S1PR1, SGK1, SLC35H1, SMAD7, SMAP1, SPART, SPIN1, STIM1, TARS1, TDO2, TLR4, TMEM175, TRPV4, TTN, URI1, UVRAG, VDAC2, WNT4, ZFP42

Column: NIHMS1554664-supplement-Sup_DataSet_4.xlsx-GO_ADHD_FB-Unnamed_69
Genes (70): AANAT, ACMSD, ADAMTS9, AGT, ANKMY2, ARPC3, ASIC1, BCHE, BCL6, BNC2, CATSPER2, CD40, CDC26, CHERP, CHMP6, CLIC4, COL5A2, CTNND1, DDX27, DMC1, DNAJC2, EIF4A1, EMC6, ETF1, GFI1, GPLD1, GUCY2D, HEXA, HNRNPU, HOXD3, HTR2A, ITPR2, KCTD13, KIFC2, LRP4, MAD2L2, MAPK8, MAPRE1, MEIS3, MX2, MYC, MYF6, NEXN, NPTN, NRIP1, NUDT15, OPN4, OPTN, POLR2J2, QKI, RAB35, SDC4, SF3B6, SLC4A4, SLC8A3, SMAD6, SRF, STAT1, STX6, SYT4, TAOK3, TCEA1, TCF21, TF, TGOLN2, TRDMT1, TRIML2, TRPM6, WDR35, XRN1

Column: NIHMS1554664-supplement-Sup_DataSet_4.xlsx-GO_ADHD_FB-Unnamed_70
Genes (70): AMHR2, ARRB1, ATP8A2, BBS9, CCDC69, CLN6, CUX2, DAB2, DDAH1, DDX31, EIF4E3, EPCAM, ERBB4, ESR1, FAT3, FGF12, FIG4, FOXL2, FOXO3, FTL, GCC2, GLE1, HAND2, HBS1L, HDAC1, HOXD9, HS3ST5, HSBP1, HSPB1, IQCF1, IVNS1ABP, JUND, KPNA1, MMP19, MTCL1, MYF5, NELFB, NINL, NLGN1, NPM3, NTSR1, OPRM1, PARD6G, PDE5A, PDE6A, PKD2L1, PMVK, POLG2, PPM1E, PPP1R13L, PPP1R16B, PSEN1, RAB38, RNASEL, RPS6KB1, RTCB, SF3B1, SMAD2, SOX4, SPTA1, SREK1, SSBP1, STRA6, TBX1, TEC, TRMT1L, TTK, TXNDC9, VEGFA, XPOT

Column: NIHMS1554664-supplement-Sup_DataSet_4.xlsx-GO_ADHD_FB-Unnamed_71
Genes (66): ARFGEF2, ARID1A, ATG4D, AVP, BAX, BIK, BLK, CARNMT1, CCND1, CDC20, CEP76, CHMP1B, DMPK, ECT2, EIF5A2, FAM161A, FIGN, GATA6, GLIPR1L1, GRK4, GTPBP4, HBEGF, HOXD10, HPGD, HSPA9, IGFBP7, IVNS1ABP, JPH4, KCNA1, KCNMB3, KLF12, KPNA7, LRP2, LUM, MAPKAP1, MCM8, MORC1, NGF, NME5, NRGN, PCK1, PDCL3, PDE6B, PIK3CA, PTCH1, PTK7, PTPN11, RET, SERPINE1, SHROOM1, SLC2A8, SLIT3, SORL1, SOX11, SRSF12, SUFU, SUPT5H, TACSTD2, TEK, TRIM23, TRPM4, TUBB1, USP15, WNT1, WNT5B, ZNHIT1

Column: NIHMS1554664-supplement-Sup_DataSet_4.xlsx-GO_ADHD_FB-Unnamed_72
Genes (65): ADAMTS7, ASS1, BCAS2, BICD2, CATSPERD, CBLB, CEP192, CITED2, DARS1, DCHS1, DENND1A, DYRK1A, EFNB2, EMILIN1, FES, FGF1, FOXP1, FTSJ3, GFM2, GJB6, GNAT1, GSC, GTF2H1, HELB, HPD, IL1B, IMMP2L, JUNB, LAMP5, LDB1, LHX2, LRP4, MAP3K12, MICALL2, MT3, MYL2, MYO1H, NECAP2, NF2, NR2E1, OXT, PDGFB, PPT1, PRKAR2A, PROX2, RDX, RGS9, ROCK2, RXFP3, SLC13A1, SLC22A17, SLC35A5, SMAD4, SMAD5, SNPH, STARD4, STX16, TDG, TGFBR1, TNFAIP3, TNNT1, TNP1, TRMT13, TSHZ1, WNT7B

Column: NIHMS1554664-supplement-Sup_DataSet_4.xlsx-GO_ADHD_FB-Unnamed_73
Genes (66): ACTR2, AIF1L, ALKBH1, ALX1, ARAP1, ATP8A1, ATP8B1, BCL11A, BCL6, BMP4, CACNB2, CATSPER1, CCN1, CDKN1B, CELF3, CKAP5, CREB1, CREB3, CTR9, DRC9, DUSP5, EEF2, EPB41L5, FARSB, FKBP1A, FOSB, GATA4, GCG, GNAI2, GRP, HDAC2, HEY1, HTR2A, IGF1R, INPP5K, KCNJ2, KIF3B, KLF5, KPNA4, LDLRAP1, MACC1, MASTL, MRM2, MVD, MYCN, MYH14, NANOG, NEIL1, NEUROD2, PADI4, PCDH7, PDE6G, PDGFRB, PEX5L, PTGES3L-AARSD1, ROBO2, SEPTIN4, SEPTIN7, SLC22A2, SLC5A2, SMARCA4, TBC1D14, TBR1, TLE4, TRPM7, TTF2

Column: NIHMS1554664-supplement-Sup_DataSet_4.xlsx-GO_ADHD_FB-Unnamed_74
Genes (65): AKT1, ALDH4A1, APLNR, ARAP1, ARHGEF7, CAPN3, CD3G, CD86, CELF5, CORO1A, CXCL12, CYP7A1, DNAJC13, DNAJC27, EEF1AKMT3, FGB, FZD2, GGA3, GLS, HELZ2, HMGN1, HYAL3, IGF2R, ITGB6, KATNA1, LMO4, MAPK14, MAPRE1, MORC1, MRPL58, MXI1, MYO1A, NFKB1, NR2E1, NTRK3, NUDT7, OPRD1, PDGFRA, PIK3C2B, POM121, POU3F2, PREX1, PRPF3, RAB17, RAP1B, RFC3, RGS3, ROBO1, RPL5, SCN1B, SHH, SIX4, SKIL, SLC27A5, SLC4A11, SMG7, SOX9, SRC, SRF, TAS2R4, TFAM, TUBD1, UBE2B, UMODL1, WDR48

Column: NIHMS1554664-supplement-Sup_DataSet_4.xlsx-GO_ADHD_FB-Unnamed_75
Genes (66): ACP2, ADGRE2, AP1AR, AP2M1, BRINP2, CAPN10, CDH2, CEMIP, CILK1, DAB2IP, DCTN5, DNMT3A, DOCK7, DUSP6, EEF2, ELOA2, EPHB3, FANCA, GALNS, GAR1, GFM1, GINS2, GOT2, HIF1A, HTR1B, IFT38, IL12B, IPO13, IQGAP1, IZUMO1, JAK2, JUN, KLHDC8B, LDHA, LPAR1, MAGOH, MAP1LC3A, MAPT, METTL8, MMP24, MSX2, MVB12B, NMI, NUMA1, P2RX7, PAX8, PCDHB15, PIK3CG, PIK3R4, PIKFYVE, PLA2G5, PRKAR1A, PTBP2, RAP1A, ROPN1B, SF1, SLC10A2, SLCO1A2, SLIT2, STAT1, STRN, TFAP2A, UBTF, UNC5B, UROC1, WARS2

Column: NIHMS1554664-supplement-Sup_DataSet_4.xlsx-GO_ADHD_FB-Unnamed_76
Genes (65): ABL1, AKAP9, ANK2, ATF4, BECN1, BMP2, CAV1, CBS, CD46, CLU, CPNE7, CTCFL, DHX30, DNAH1, DSCAM, EPHA4, FASN, FRG1, FZD5, HOOK1, IFT20, IGF1R, IPO4, JAKMIP3, KATNA1, MCF2L, MINK1, MRAP2, MTOR, MYO7B, NCOA1, NKX3-1, NR2C1, NSUN4, P2RX4, PARP4, PARP6, PLCB1, PLCD4, PODXL, PPIF, RAB11A, REC8, RHOU, RORB, SLC12A7, SLC2A5, SLC30A4, SLC8B1, SMAD5, SOS1, SOX4, SPACA3, SRC, SULF1, SUPT4H1, SYF2, TARDBP, TBX1, TCEA2, TRIM37, TTK, VPS53, ZNF326, ZP3

Column: NIHMS1554664-supplement-Sup_DataSet_4.xlsx-GO_ADHD_FB-Unnamed_77
Genes (66): ACTR2, ACVR1, ADORA2A, AKT1, AQP10, ARHGEF15, BCHE, CBX1, CIB2, CLDN5, CLK4, CLSTN1, CRY2, CTDSPL2, DARS2, EIF1, ELOVL6, EPAS1, ERCC6, F10, FTCD, GNA13, HAUS3, HMOX1, IGHMBP2, ITGA1, KATNAL1, KCNA5, KPNA5, LYG1, MARVELD3, MFN2, MTRR, MYL10, MYO18A, NOS1, NOTCH1, PENK, PHB2, PLEK, PODXL, POLR3GL, PPP1R8, RAB34, RBM15, RBP4, RBPJ, RGS8, RP1, RPL23, RPS6KB1, SEPSECS, SGSM2, SLC18A2, SLC25A24, SRC, STK4, TAS2R16, TBX2, TLN2, TMEM165, TNR, TRPA1, WBP2NL, WNK4, WNT5A

Column: NIHMS1554664-supplement-Sup_DataSet_4.xlsx-GO_ADHD_FB-Unnamed_78
Genes (64): ABCB1, ABL2, AKT3, AP1G1, ASRGL1, BMP7, BOD1L2, BTBD18, CALB1, CBX3, CFL1, CLTC, COL2A1, COL3A1, CRB3, CWC22, DCAF4, DDX59, DHCR7, EHD1, EIF1AD, ELP4, FBH1, FDX1, FGF12, GLIS2, GNMT, GRK7, HES1, HTR2B, IZUMO1R, JAG2, MEFV, MYL7, MYO1B, MYO1C, MYO5A, NCOR1, NGLY1, OPN1SW, PARK7, PCDHB1, PEX16, PIK3R1, PIN1, PLEKHA3, PPP3CA, PVALB, RRAGC, SAV1, SCN5A, SLC9A1, SMAD6, SMARCD2, SOS1, SPAG1, TEK, TRIM16, TSHZ3, UBQLN1, VGF, VIL1, WFS1, ZNF830
